Paper: PMC12301189
Source: Rummagene, which extracts columns of genes from supplementary tables. Genes are given as human symbols even where the study used another organism, and not in the table's order.

Column: fgene-16-1600756.nxml-TABLE_1-Name
Genes (5): MRPL21 MRPL22 MRPS5 NDUFS3 RPS13

Column: DataSheet1.xlsx-All_DEGs-id
Genes (568): ABHD10 ACADVL ACAP2 ACAP3 ACAT1 ACER3 ADAM17 ADAM20 ADAMTS10 ADK ADSL AGK AGO4 AHSA1 AIFM1 AKAP13 AKAP9 ALKBH3 ANAPC1 ANAPC10 ANAPC15 ANAPC7 ANGPTL4 ANKRD10 ANKRD36 ANKRD36B ANKRD36C ANP32B APOO APPBP2 ARFGAP1 ARHGEF10 ARID4A ARID4B ARRB2 ARV1 ASCC3 ATF1 ATG3 ATG4C ATP5MG ATP6V0B BAZ2B BBS9 BCL2L12 BCS1L BIRC5 BLID BLMH BOLA3 BORA BRD10 BRIX1 BRWD1 BTAF1 BTBD8 BUD13 BUD23 BZW2 C14orf119 C15orf61 C17orf75 C1QBP C6orf136 CACYBP CALCOCO1 CALD1 CAMKMT CASD1 CATSPERE CBLL1 CCDC146 CCDC186 CCDC191 CCDC59 CCDC82 CCDC86 CCDC93 CCNG2 CCNL2 CD99L2 CDC26 CDC42BPA CDCA3 CDK1 CENPO CENPP CENPQ CENPU CEP290 CEP41 CEP78 CEP85L CFAP44 CHAC2 CHCHD10 CHCHD3 CHD2 CHD6 CHD9 CHFR CHMP3 CIAO2A CISD1 CKS1B CKS2 CLCN6 CLCN7 CLIP1 CLK1 CLK4 CLN8 CLSTN1 CMC2 CNOT12 COL4A1 COL4A2 COL8A1 COMMD1 COPS3 COPS4 COPS7B COPZ1 COQ3 COX10 COX17 COX6C CPD CPLANE1 CPSF7 CRYGS CSAD CSTF2 CTNNAL1 CWC15 CZIB DBF4B DBI DCAF5 DCTPP1 DDX39A DDX47 DGKH DGUOK DHCR7 DHFR DHPS DIABLO DKK3 DLAT DMPK DMTF1 DNAAF2 DNAAF9 DNAH1 DNAJC8 DORIP1 DPAGT1 DRG1 DST DTD2 DYNC1LI2 E2F1 EBAG9 EEF1E1 EFEMP2 EFHD2 EIF2B3 EIF3M EIF4A3 EMC3 EMG1 EXOSC2 EXOSC8 FAAP24 FAF1 FAM133B FAM162A FAM216A FAM217B FAM227A FANCI FAP FARS2 FARSB FAT4 FBL FDXACB1 FEN1 FGGY FKBP4 FNBP4 FZD6 GALNT10 GCC2 GCSH GEMIN5 GGCT GINS2 GINS3 GLA GMEB1 GOLGA6L4 GOLGA8A GOLGB1 GON7 GPN3 GPR135 GPR21 GPR52 GRN GRPEL1 GSDMB GTF2A2 GTF2IRD2 GTF3A GTF3C6 GTPBP8 H2AX H6PD HACD3 HAT1 HAUS1 HAUS2 HAX1 HCFC2 HEBP1 HERC2 HOXA7 HSPE1 HYLS1 IDH3A IFNE IFT46 IFT54 IGIP IMPA1 INHBA IPO11 IPO4 KALRN KCND1 KHNYN KIAA0825 KIDINS220 KLC1 LAMB1 LAMB2 LAMC1 LCAT LDHB LETM2 LIAS LIMS1 LIMS3 LPP LRIG2 LRRC37A LRRC37B LRRC66 LRRFIP1 LSM3 LTV1 LUC7L3 LYAR LYRM1 MACF1 MAD2L1BP MAGED2 MALSU1 MAN2B1 MAN2B2 MED31 MEF2A METTL1 METTL17 METTL18 METTL6 MRPL15 MRPL18 MRPL21 MRPL22 MRPL35 MRPL39 MRPL40 MRPL46 MRPL47 MRPL48 MRPL50 MRPL9 MRPS18C MRPS2 MRPS31 MRPS35 MRPS5 MRRF MSS51 MTFMT MTHFD1 MXD4 MYO10 N4BP2L2 NABP2 NAF1 NAPB NARS2 NAT10 NAT9 NBEAL1 NBL1 NCBP2AS2 NDUFA2 NDUFA9 NDUFAF1 NDUFAF4 NDUFB5 NDUFB9 NDUFS3 NECTIN1 NEDD8 NFE2L3 NGDN NID1 NKTR NKX2-4 NMI NPFF NRBP2 NRN1 NSDHL NSMCE1 NSMCE4A NT5C2 NTN4 NUBP1 NUDCD2 NUDT15 NUDT21 NUDT5 NUP35 NUP58 NUP88 NXT2 OGT OIP5 ORC5 PA2G4 PAAF1 PAFAH1B1 PAK1IP1 PARP2 PCDHGA12 PCMT1 PCNX2 PDCD2L PDCD4 PDRG1 PDSS1 PHF5A PHKA1 PIK3IP1 PIMREG PLEC PLK3 PLOD1 POLD2 POLD3 POLE2 POLR1H POLR2H POLR3K PPIF PPIH PRCC PRKRA PRMT5 PRPF38A PRPF39 PRPS1 PRPSAP2 PSMA5 PSMA6 PSMB6 PSME2 PSMG1 PSPH PTRH2 PUS3 PXMP2 RAB28 RABGAP1L RAD23A RAD51 RAD51C RAE1 RALGAPA1 RANBP1 RB1CC1 RBBP8 RBM22 RBM41 RC3H1 RCL1 RFC2 RGPD2 RHNO1 RILPL2 RIOK1 RNF26 RPA1 RPF1 RPF2 RPL21 RPS13 RRBP1 RRP36 RUFY2 RUVBL1 S100PBP SAR1B SCARB1 SCLY SDHAF3 SDHB SEC11C SEC31B SELENOK SERINC5 SFXN4 SGF29 SH3YL1 SHLD2 SKIC8 SKP2 SLC16A3 SLC25A15 SLC25A40 SLC35E2B SLC39A13 SLC50A1 SLX9 SMAGP SMG1 SMN2 SMNDC1 SND1 SNRNP40 SNRPA SNRPB SNRPC SNRPD1 SNRPD3 SNU13 SPAG5 SPOP SPRYD4 SPTAN1 SPTLC2 SRGAP2B SRI SRRD STARD9 STIP1 STOML2 STX16 STX7 SUGP2 SUV39H1 SUV39H2 TACO1 TAMM41 TAS2R10 TAS2R13 TAS2R14 TAS2R19 TAS2R20 TAS2R31 TAS2R4 TAS2R50 TBPL1 TECPR2 TEP1 TFAP4 TFB2M THOC7 TIMCC TIMM10 TIMM8A TIMM9 TIPIN TMEM106C TMEM138 TMEM14B TMEM177 TMEM203 TMEM216 TMEM258 TMEM65 TMF1 TOE1 TOMM22 TOMM34 TPP1 TRAPPC4 TRIM22 TRIM38 TRIOBP TRIP13 TRMT44 TRMT61B TSLIG1 TSR1 TTC14 TTC17 TTC3 TTI2 TTLL3 TUBGCP4 TXNL4B UBASH3B UBE2NL UBE2S UBE2T UBR4 UGGT2 UTRN VCAN VPS13A VPS13B VPS13C VPS13D WDR12 WDR3 WDR77 WNK1 WRAP53 XRCC4 XRN1 XTBD1 YARS2 YPEL5 ZBTB10 ZBTB41 ZC3H6 ZC3HC1 ZFAND1 ZFAND2A ZFC3H1 ZKSCAN1 ZMAT3 ZMYM2 ZNF160 ZNF181 ZNF251 ZNF292 ZNF320 ZNF354B ZNF449 ZNF460 ZNF461 ZNF493 ZNF605 ZNF84 ZNF841 ZNF91 ZNG1B ZPR1 ZSCAN30
